Source: Rummagene, which extracts columns of genes from supplementary tables. Genes are given as human symbols even where the study used another organism, and not in the table's order.

Genes (7): IGF2BP1 MATN2 NCOR2 NHERF2 PRR5L PYCR2 SPATA33
Column: 13073_2020_Article_716.nxml--Gene_Illumina_annotation
Caption: The CpG with the lowest P value (P = 2.7 × 10− 129 for cg1610**3**)  The top 10 Bonferroni-significant CpGs ranked by the magnitude of positive and negative effect (5 CpGs each) from the meta-analysis on the association between continuous GA and offspring DNA methylation at birth adjusted for estimated cell proportionsC3orf80IGF2BP1MLNRSLC9A3R2NCOR2PRR5LPYCR2C16orf55MATN2

Genes (9): C3orf80 IGF2BP1 MATN2 MLNR NCOR2 NHERF2 PRR5L PYCR2 SPATA33
Column: 13073_2020_Article_716.nxml--UCSC_known_gene

Genes (251): ABCG4 ACAP3 ACTG1 ADCY7 ADGRG1 ADGRL4 ADORA2A ADTRP AKT1 ALDH3B1 ALX4 AMPD2 ANGPT2 ANKRD33 APCDD1 APLP2 ARHGAP45 ARHGEF15 ARID3A ARL4C ATF3 ATF4 AVP B3GALT4 BEGAIN BTBD17 BTBD3 BTG2 C10orf95 C20orf141 C3orf80 CACNA1C CACNA2D1 CALCA CALD1 CAPS2 CARD11 CARNS1 CCDC102A CCL22 CCNI2 CD5 CD7 CDK6 CFAP45 CHCT1 CILP CLDN5 CLIP2 CLMB CMTM2 CMYA5 CORO1B CPSF4L CRHBP CSNK1E CTR9 CUEDC1 CUX1 DDR1 DEFA4 DLEU7 DMKN EBF4 ECEL1 EFS ELANE EPS8L2 ESPNL ESRP2 ETS1 F2RL1 FAAP20 FAM163A FBLN2 FBXL18 FBXO2 FEZ1 FGF2 FGF20 FGFBP2 FIGN FITM1 FKBP5 FLNB FLNC FOXK1 FXYD4 GABBR1 GATA2 GNPNAT1 GP9 GPC5 GPR137 GRK2 GRK6 HDAC9 HIF3A HIVEP3 HLA-DMB HLA-DPA1 HLA-E HMHB1 HOXA10 HOXA3 HOXA9 HOXB2 HOXB6 HPCAL1 IFFO2 IFITM1 IFT38 IGF2BP1 IL5RA INPP5D IQCE ITIH1 JARID2 JAZF1 KAT6B KCTD12 KCTD5 KDM2B KLF5 KLHL3 KMT5B LARGE2 LGALS3BP LRFN1 LSP1 LTBP3 LZTS2 MAN1C1 MCF2L MEIS1 MGAT5B MIB2 MKNK2 MLNR MSRB3 MTHFR MYCL NCOR2 NEDD1 NFE2 NFIC NFIX NHSL1 NRXN2 NSMCE1 OXT PATL2 PAX8 PDZK1IP1 PEX14 PFKP PFN3 PHLDB1 PKHD1L1 PLA2G3 PLAGL1 PLBD1 PLCH1 PLEKHB1 PNMA1 POU2AF3 PPP1R10 PRDM16 PRICKLE1 PRKAR1B PROKR1 PRPH PRR5 PRR5L PRRT1 PRX PSMB8 PTDSS2 PTK6 PTPRE PWWP2B RAI1 RAP1GAP2 RASGEF1A RET RGMA RHBDL3 RIPOR2 RNF112 RNF144A RNF182 RNF39 RPL3 RPRML RPTOR RSAD2 RUFY4 RUNX3 RYBP SBNO2 SBSN SCOC SEPTIN5 SIGIRR SIX2 SIX3 SKAP1 SLC35E2B SLC38A4 SLC41A1 SLC45A4 SLC6A12 SP4 SPMIP8 SPON1 SRCIN1 STK10 STRA6 TAL1 TEF TEKT2 TIAM2 TIMM13 TMC8 TMEM140 TMEM176B TMEM184A TMEM204 TMEM235 TMEM63A TNNT3 TNS3 TRIM15 TRIM26 TTC22 UPP1 VMP1 VWA7 VWF XXYLT1 YPEL3 ZAP70 ZC3H12D ZC3H3 ZFP36L2 ZFPM1 ZNF274 ZNF536 ZNF598 ZNF668 ZNF710
Column: 13073_2020_716_MOESM1_ESM.xlsx-Table_S5-Unnamed_4
Caption: A total of **1**  Table S1. Cohort-specific results from epigenome-wide association analyses of gestational age. Table S2. Normalization technique and phenotype definitions used by each cohort. Table S3. Bonferroni-significant CpGs from the meta-analysis on the association between continuous gestational age (no complications model) and offspring DNA methylation at birth adjusted for estimated cell counts. Table S4. Bonferroni-significant CpGs from the meta-analysis on the association between continuous gestational age (all births model) and offspring DNA methylation at birth adjusted for estimated cell counts. Table S5. Gene regions that had at least three consecutive Bonferroni significant CpG sites from the continuous gestational age analyses (no complications model). Table S6. DMRs (n = 2375) for gestational age in relation to newborn methylation (no complication model) identified by using both comb-p (P < 0.01) and DMRcate (FDR < 0.01) methods. Table S7. DNA methylation analyses in fetal lung tissue using the no complication gestational age three or more consecutive CpG list. Table S8. DNA methylation analyses in fetal brain tissue using the no complication gestational age three or more consecutive CpG list. Table S9. Methylation look-up analyses in older children using the no complication gestational age three or more consecutive CpG list. Table S10. Longitudinal analysis of methylation levels in the INMA and ALSPAC studies using the no complication gestational age three or more consecutive CpG list. Table S11. Gene Ontology (GO) term enrichment analyses for bonferroni-significant CpGs from the meta-analysis (no complications model). Table S12. KEGG pathway analyses for bonferroni-significant CpGs from the meta-analysis (no complications model). Table S13. Gene Ontology (GO) term enrichment analyses for three or more CpGs being localized to the same gene. Table S14. KEGG pathway analyses for stable and dynamic CpGs. Table S15. Correlation between methylation and gene expression levels in cord blood (cis-effects). Table S16. The replication of bonferroni-significant CpGs from the meta-analysis (no complications model) in previous publication

Genes (230): ACAP3 ADCY7 ADGRG1 ADGRL4 ADORA2A ADTRP AKT1 ALDH3B1 ALX4 AMPD2 ANGPT2 APCDD1 APLP2 ARHGAP45 ARHGEF15 ARID3A ARL4C AVP B3GALT4 BEGAIN BTBD17 BTBD3 BTG2 C10orf95 C20orf141 CACNA1C CACNA2D1 CALCA CALD1 CARD11 CARNS1 CCDC102A CCNI2 CD5 CD7 CDK11B CDK6 CFAP45 CHCT1 CILP CLDN5 CLIP2 CMTM2 CMYA5 CORO1B CPSF4L CREB5 CRHBP CSNK1E DDR1 DEFA4 DLEU7 DMKN EBF4 ECEL1 EFS ELANE EPS8L2 ESPNL ESRP2 ETS1 F2RL1 FAAP20 FAM163A FBLN2 FBXL18 FBXO44 FEZ1 FGF2 FGF20 FGFBP2 FITM1 FKBP5 FLNB FLNC FOXK1 GABBR1 GATA2 GLIPR1L2 GNPNAT1 GPC5 GPR137 GRK2 GRK6 HDAC4 HIF3A HIVEP3 HLA-DMB HLA-DPA1 HLA-E HMHB1 HOXA10 HOXA3 HOXA9 HOXB2 HPCAL1 IFFO2 IFITM1 IFT140 IFT38 IGF2BP1 IL5RA INPP5D IQCE ITIH1 JARID2 JAZF1 KCTD12 KCTD5 KDM2B KLF5 KLHL3 KMT5B LARGE2 LFNG LGALS3BP LRFN1 LTBP3 LZTS2 MAML2 MAN1C1 MCF2L MEIS1 MGAT5B MIB2 MKNK2 MSRB3 NCOR2 NEDD1 NFE2 NFIC NFIX NHSL1 NRXN2 NSMCE1 OXT PATL2 PAX8 PDZK1IP1 PEX14 PFKFB3 PFKP PFN3 PHLDB1 PKHD1L1 PLA2G3 PLAGL1 PLBD1 PLCH1 PLEKHB1 PLPPR2 PNMA1 POU2AF3 PPP1R10 PPT2 PRDM16 PRICKLE1 PRKAR1B PROKR1 PRR5 PRR5L PRX PSMB8 PTDSS2 PTK6 PTPRE PWWP2B RAI1 RAP1GAP2 RASGEF1A RGMA RHBDL3 RNF112 RNF144A RNF182 RNF39 RPL3 RPTOR RSAD2 RUNX3 RYBP SBNO2 SBSN SCOC SIGIRR SIX2 SKAP1 SLC38A4 SLC41A1 SLC45A4 SLC6A12 SORL1 SPMIP8 SPON1 SRCIN1 STK10 STRA6 TAL1 TANGO2 TEF TEKT2 TIAM2 TMC8 TMEM140 TMEM176B TMEM184A TMEM63A TMPRSS9 TNNT3 TRIL TRIM15 TRIM26 TSC22D1 TTC22 UPP1 VMP1 VSIG8 VWA7 VWF WWTR1 XXYLT1 YPEL3 ZAP70 ZC3H12D ZC3H3 ZFPM1 ZNF274 ZNF536 ZNF598 ZNF668
Column: 13073_2020_716_MOESM1_ESM.xlsx-Table_S5-Unnamed_6

Genes (1526): AADAC AATF ABAT ABCA2 ABCA3 ABCB4 ABCB8 ABCC2 ABCG4 ABHD16A ABHD8 ABO ABR ABTB3 ACAP3 ACOX2 ACSF3 ACSM3 ACTG1 ACTN1 ACTN2 ACTRT2 ACVR1B ACVR1C ACYP2 ADAM28 ADAMTS10 ADAMTS17 ADAMTSL2 ADAMTSL4 ADARB2 ADCY7 ADCY9 ADGRA1 ADGRB2 ADGRD1 ADGRD2 ADGRE3 ADGRG6 ADGRG7 ADGRV1 ADPRH ADRA2A ADTRP AEBP1 AFAP1L2 AFF3 AGAP1 AGAP3 AGBL1 AGO2 AGPAT2 AGT AGTRAP AHCYL2 AHDC1 AHNAK AHRR AHSP AIRE AJAP1 AK5 AKAP12 AKNA AKT1 AKT3 ALDH3B2 ALKAL2 ALOX5 ALPK2 ALS2CL ALX3 AMBP ANGPT2 ANGPT4 ANGPTL1 ANKRD11 ANKRD44 ANKRD53 ANO3 ANO7 ANTXR2 ANXA6 AP2A2 APBA2 APBB1 APOA2 APOC3 APOL6 APOLD1 AQP1 AQP12B ARAP1 ARG1 ARHGAP25 ARHGAP27 ARHGAP35 ARHGAP45 ARHGAP9 ARHGEF10 ARHGEF10L ARHGEF15 ARHGEF16 ARHGEF17 ARHGEF2 ARHGEF3 ARHGEF33 ARHGEF40 ARID1A ARID3A ARID5A ARL15 ARL4C ARL5C ARMH1 ARMH4 ARPC1A ARPP21 ART4 ASAP2 ASB10 ASGR1 ASIC2 ASPSCR1 ATAD3C ATG2A ATOH7 ATOH8 ATP10A ATP11A ATP1A2 ATP2A3 ATP2B4 ATP5F1D ATP9B ATXN1 AURKAIP1 BAHCC1 BAIAP2 BAIAP2L2 BAIAP3 BANF2 BANP BARX1 BCAM BCAR1 BCHE BCL11A BCL11B BCL7A BCL9 BCO2 BEND7 BEST1 BICD2 BIK BIRC7 BLCAP BLNK BLOC1S4 BMP1 BMS1 BNIP3L BRD4 BRD9 BRF1 BRI3 BRME1 BRSK2 BSN BTG2 C10orf90 C12orf76 C14orf180 C15orf62 C16orf96 C1R C2CD2 C3orf22 CA1 CA5A CACNA1C CACNA1D CACNA1G CACNA1H CACNB2 CACNB4 CACNG5 CALCA CALHM1 CALML3 CALN1 CAMK2A CAMK2G CAMP CAMTA1 CAND2 CAPN2 CARD11 CARD14 CARNS1 CARS1 CARS2 CASP7 CASQ1 CASZ1 CAVIN2 CBFA2T3 CBX2 CBX8 CCDC102A CCDC180 CCDC33 CCDC40 CCDC57 CCDC88B CCDC88C CCDC92 CCDC9B CCL11 CCL18 CCL21 CCL22 CCL8 CCN1 CCND3 CCNL2 CCR5 CCR6 CCR7 CCR9 CCRL2 CD19 CD1E CD2 CD226 CD27 CD276 CD34 CD3D CD5 CD82 CDC42BPB CDC42BPG CDC42EP1 CDC42EP2 CDH18 CDH23 CDHR2 CDHR3 CDK6 CDRT15L2 CDX1 CEACAM16 CEACAM5 CEACAM7 CECR2 CELA3A CELF2 CELF4 CERK CERS2 CERS4 CFAP46 CFAP73 CHD3 CHD4 CHD5 CHD7 CHFR CHLSN CHRAC1 CHRD CHRM1 CHRNB4 CHST12 CHST13 CHST15 CHST6 CHSY1 CIB3 CIBAR2 CIITA CILP CIMAP2 CIMAP3 CIMIP2B CISH CLCN7 CLDN4 CLEC3B CLHC1 CLIP2 CLIP4 CLMN CLN8 CLU CLXN CMIP CMKLR1 CMTM5 CMTM7 CMYA5 CNDP2 CNOT10 CNPY1 CNR2 CNTN1 COL13A1 COL1A1 COL20A1 COL23A1 COL5A2 COL8A2 COQ8A CORO1A CORO1B CPA2 CPA4 CPNE7 CPSF4L CR2 CRACDL CRAMP1 CRELD2 CRHBP CRIP2 CRIPTO CRISP2 CSAD CSF2 CSK CSMD1 CSRNP1 CSRP1 CTBP2 CTDSPL CTNNA2 CTNNBIP1 CTNND2 CTRB2 CTSD CTSE CTTN CUX1 CX3CL1 CX3CR1 CXCR4 CXCR5 CXXC5 CYB561D1 CYB5R3 CYBRD1 CYGB CYP11A1 CYP1A1 CYP2W1 CYP4F22 CYRIA CYRIB CYTH1 DAAM2 DAB2IP DACT3 DAGLA DAPP1 DARS1 DBNDD1 DCAKD DCBLD1 DCT DDAH1 DDR1 DDX17 DDX6 DEFA4 DEFB131A DEGS2 DGKG DGKZ DHRS3 DHX16 DIP2C DISP1 DKK4 DLGAP2 DLL4 DLX2 DLX4 DMRTB1 DNAH17 DNAJA2 DNMT3A DNTT DOCK1 DOCK9 DPEP1 DPF3 DSC1 DSCAML1 DTNA DTNB DTX4 DUSP2 DUSP22 DUSP29 DUSP4 DUSP5 DYNC2I1 E2F6 EBF4 ECEL1 ECHDC1 ECM1 ECT2L EEF2 EEIG1 EFNA2 EGFL7 EGFR EGLN2 EGR3 EHD1 EHMT2 EIF2B2 EIF4G1 ELANE ELF1 ELF3 ELFN1 ELFN2 ELMO1 ELN EMCN EMILIN1 EML1 EML2 EMSY ENDOV ENG ENPP7 ENTPD8 ENTREP2 EP400 EPB41L1 EPHA2 EPHA4 EPHB3 ERBB3 ERG ERI3 ERLIN1 ESR1 ESRRG ESYT2 ETV3 ETV3L EVI5 EVPLL EXOC2 EXOSC7 F12 F2 F2RL1 FAAP100 FABP6 FAM107B FAM111A FAM131C FAM163A FAM167B FAM20B FAM20C FAM53A FAM78B FAM81B FAM89B FBLIM1 FBLN2 FBRSL1 FBXL14 FBXL18 FBXO17 FBXO34 FCGBP FCGR2A FCN2 FGD5 FGFBP1 FGFBP2 FGFRL1 FGL2 FGR FHIP2B FIGN FLOT1 FLRT1 FLT4 FMN1 FNDC5 FNDC7 FOSB FOXD2 FOXJ1 FOXK1 FOXK2 FOXN3 FOXN4 FOXP1 FOXP2 FRAS1 FRMD1 FRMD4A FRMD8 FSD2 FSTL3 FUBP1 FUCA1 FUT2 FUT7 FXYD2 FXYD4 FYB1 FYB2 FYN FZD9 GADD45B GAL3ST3 GALNS GALNT15 GALNT17 GALNT9 GALP GAMT GARIN5B GAS7 GATA4 GATD3 GBP1 GCAT GCK GCKR GCLM GCNT2 GCSAM GDF11 GEMIN7 GFI1 GFI1B GFRA4 GFUS GGA3 GGT7 GHRHR GIMAP2 GJB2 GLB1L3 GLI3 GLIS2 GLYAT GMDS GNA12 GNB1L GNG4 GNLY GOLT1A GP6 GP9 GPBP1 GPC1 GPER1 GPR132 GPR146 GPR151 GPR153 GPR31 GPR37L1 GPR65 GPR68 GPSM1 GPX6 GPX8 GRAMD1B GRAMD4 GRB10 GRIP1 GRIP2 GRK2 GRK4 GRK5 GRK6 GRM2 GRM6 GSDMD GSE1 GSK3A GSTP1 GTF2IRD1 GTPBP2 GUCA1C GUCA2B H3-3B H6PD HADHB HAL HAND2 HAPSTR1 HCN4 HDAC4 HDAC7 HELZ2 HES5 HEXB HEYL HGF HID1 HIP1R HIVEP3 HJV HLA-F HLX HMGA2 HMGB1 HMGN4 HMHB1 HNRNPA2B1 HNRNPF HOXA10 HOXA4 HOXB1 HPCAL1 HPS4 HRC HS3ST3B1 HS6ST1 HSPA12A HSPA12B HSPA1B HSPG2 HTRA1 HTT ID2 IER3 IFFO2 IFI44L IFIT3 IFITM10 IFNL2 IFNL3 IFT38 IGDCC3 IGDCC4 IGF1 IGF2BP1 IGF2BP3 IGSF3 IKBKB IL10 IL10RA IL11RA IL12A IL16 IL17RA IL17RC IL1A IL1R1 IL2RA IL33R IL36A IL36G IL5RA IL7 IMPA1 INF2 INMT INPP5A INPP5F INTS1 IPO9 IQCE IQCF5 IQSEC1 IRF2BPL IRF8 IRGC IRX4 ISG20 ITGA3 ITGAD ITGB2 ITK ITLN1 ITPKC ITPRIP JAKMIP1 JARID2 JUNB KAT6B KATNB1 KAZN KBTBD11 KCNA3 KCNA5 KCNAB2 KCNG2 KCNG3 KCNH3 KCNJ12 KCNJ3 KCNJ5 KCNK17 KCNQ1 KCP KCTD5 KDELR3 KDM4B KIAA0513 KIAA0930 KIAA1549 KIAA1549L KIAA1614 KIF1B KIF25 KIF26A KIF26B KIF2A KIF5C KIFC3 KIT KLC1 KLF5 KLHDC7B KLHDC8B KLHL3 KLHL36 KLHL6 KNDC1 KREMEN2 KRT1 KRTAP16-1 KRTAP17-1 KRTAP2-1 KRTAP5-1 KRTAP5-6 KY KYNU LAMA3 LAMA5 LAMB2 LAPTM4B LARP1 LARS2 LASP1 LAX1 LCP1 LDLRAD2 LDLRAD3 LFNG LGALS3BP LGALS7B LGI1 LHFPL2 LHPP LHX9 LIMCH1 LIMS2 LIN28B LINGO1 LIPC LITAF LMAN2 LMF1 LMNB2 LMO7 LOXL2 LPAR3 LPAR5 LPCAT1 LPIN2 LRFN1 LRPAP1 LRRC17 LRRC28 LRRC3B LRRC41 LRRC75A LRRFIP1 LRRK1 LSM7 LSP1 LTBP1 LTBP2 LTBP3 LTC4S LY86 LY9 LY96 LYN LYST MAD1L1 MAFK MAN1C1 MAN2B2 MAP1B MAP1LC3B2 MAP2K3 MAP3K14 MAP3K3 MAP3K5 MAP3K7CL MAP4K1 MAPK4 MAPK7 MAPK8IP3 MAPRE3 MARCKS MARK2 MARVELD1 MAST1 MAST3 MATN1 MBL2 MBNL1 MBNL2 MBOAT4 MBP MCF2L MCIDAS MDFI MED1 MED30 MEF2D MEGF6 MEIS1 MELK MEOX1 METRNL MGAT4C MGAT5 MGAT5B MGLL MGMT MGRN1 MINDY1 MKNK2 MMP28 MN1 MOB2 MORN1 MPEG1 MPHOSPH9 MPO MPRIP MRGPRE MRM3 MRPL18 MRPL23 MRPL44 MRPS5 MSI2 MST1R MTA1 MTHFR MTLN MTURN MUC13 MUC2 MUC4 MUC5B MVB12B MYBL1 MYBPC1 MYBPHL MYC MYCBP2 MYCL MYEOV MYH6 MYL4 MYL9 MYLK MYLK3 MYO18A MYO7A MYO7B MYOM3 MYORG MYT1 MYT1L MZB1 NAPRT NAV2 NCKAP5L NCOR2 NCR2 NDNF NDRG1 NDRG2 NECTIN1 NELFB NEU2 NEURL1 NEUROG1 NFATC1 NFE2 NFE2L3 NFIC NFIX NFKBID NGEF NGFR NHERF2 NHLH1 NHLH2 NHSL1 NIBAN3 NKAIN2 NKG7 NLGN2 NNMT NOB1 NOD2 NOG NOS3 NOTCH1 NPAS2 NPAS3 NPBWR2 NPFFR1 NPHP4 NPLOC4 NR5A1 NRAP NRG2 NRP2 NRTN NRXN1 NRXN2 NSMCE1 NT5C2 NTF3 NTM NTNG2 NTS NUAK1 NUAK2 NUCLEOLIN NUDT1 NUP210 NXN OAS2 OAT OAZ1 OBI1 OBSL1 OCIAD2 ODF4 OGFOD3 OLFML2A ONECUT1 OPA3 OPRK1 OR52R1 ORAI2 OSBPL5 OVGP1 OVOL1 OXR1 P2RX7 P2RY14 P4HA2 P4HB P4HTM PACS2 PADI1 PADI3 PADI4 PAFAH1B1 PALMD PANX1 PAOX PAPLN PARN PARP11 PARVG PATL2 PATZ1 PAX8 PCDH1 PCDH12 PCDH7 PCIF1 PCNT PDE1A PDE4D PDE4DIP PDE6H PDE9A PDGFRA PDGFRB PDLIM2 PDLIM4 PDXP PDZD2 PDZD7 PEG10 PELI3 PEMT PER1 PEX10 PEX14 PFKFB3 PFKFB4 PFKP PGBD5 PGLYRP2 PHACTR1 PHACTR4 PHKG1 PHLDA1 PHLDA3 PHLDB1 PHYHD1 PI16 PIEZO2 PIK3C2B PIK3CD PIK3R1 PIK3R2 PIK3R5 PIP5K1C PITPNM1 PITPNM2 PITPNM3 PITRM1 PKHD1 PKLR PKP3 PLA2G15 PLA2G1B PLA2G5 PLAAT4 PLAGL1 PLCD4 PLCH1 PLCH2 PLEC PLEKHA6 PLEKHF1 PLEKHG5 PLEKHG7 PLEKHO2 PLGRKT PLLP PLXDC1 PLXNA1 PLXNB1 PLXNB2 PLXND1 PMEPA1 PNKD PNLIPRP1 POLE POLQ POM121L12 POU4F3 PPM1L PPM1M PPP1R18 PPP2R2C PPY PRDM1 PRDM15 PRDM16 PRDM6 PRDM8 PRELP PRF1 PRICKLE2 PRKAR1B PRKCB PRKCZ PRKN PRMT2IP PROM2 PRSS23 PRSS36 PRSS55 PRSS56 PRTN3 PRXL2A PSD4 PSEN2 PSKH2 PSMB9 PSORS1C1 PSTPIP1 PTCRA PTGDS PTH2R PTPN6 PVALEF PWWP2A PWWP2B PXDN PXN PYGM QTGAL RAB11FIP1 RAB12 RAB24 RAB7A RAD51B RAD52 RAI1 RAP1GAP2 RARA RARG RASA3 RASGEF1A RASGRP2 RBFOX3 RBM38 RBMS1 RCAN2 REM2 REN RET RETNLB REXO1 RFTN2 RGL4 RGMA RGS10 RGS11 RGS12 RGS13 RGS14 RHBDF2 RIIAD1 RIMBP2 RIN2 RIPK4 RIPOR1 RIPOR2 RLF RMP64 RNASE8 RNF112 RNF144A RNF212 RNF213 RNF216 RNF220 RNF222 ROCK2 ROR2 RORC RP1L1 RPL10L RPS12 RPS6KA2 RPS9 RPTOR RRAS RREB1 RSAD2 RSU1 RTKN RTN4RL2 RTP4 RUVBL1 RXRA S1PR3 SAFB SALL3 SAMM50 SARDH SAXO1 SAXO4 SBK2 SBK3 SBNO2 SBSN SCARB1 SCARB2 SCG5 SCML4 SCN11A SCN5A SCN7A SCNN1A SCOC SCUBE1 SDHA SDK1 SEC22B SEMA4B SEMA5B SESTD1 SF1 SFMBT2 SFPQ SGPP1 SH3BP4 SH3PXD2A SH3PXD2B SH3TC1 SHANK2 SHC1 SHISA7 SIGIRR SIGLEC8 SIGLEC9 SIRT6 SKAP1 SKI SLAMF1 SLC12A7 SLC17A8 SLC23A1 SLC23A2 SLC25A25 SLC25A42 SLC27A3 SLC2A6 SLC2A9 SLC30A3 SLC34A1 SLC36A3 SLC37A1 SLC38A10 SLC38A12 SLC38A4 SLC39A4 SLC43A1 SLC43A2 SLC43A3 SLC45A4 SLC4A11 SLC4A9 SLC66A1 SLC6A19 SLC6A6 SLC6A7 SLC75A1 SLC7A5 SLC7A7 SLC9A1 SLC9D1 SLCO3A1 SLPI SMAD3 SMAD6 SMAGP SMCO2 SMIM3 SMIM5 SMOC1 SMOC2 SNAI1 SNAP47 SNX20 SNX29 SNX8 SOCS2 SOD2 SOD3 SORBS3 SOX8 SP4 SPACA7 SPATA31G1 SPATA33 SPEG SPG7 SPIRE2 SPMIP8 SPMIP9 SPNS2 SPOCD1 SPPL2B SPRED2 SPTBN2 SPTBN5 SRC SRF SRSF8 SSR3 SSTR1 ST14 ST3GAL5 ST6GALNAC1 ST8SIA5 STAG1 STAP2 STARD13 STK10 STK24 STOM STRA6 SUFU SULT1C2 SUMF2 SUN1 SVIL SYN3 SYNE2 SYNGR3 SYNM SYNPO SYT17 SYT2 SYT7 SYT8 TAC3 TACC3 TAFA5 TAGLN2 TAS2R13 TBC1D16 TBC1D17 TBC1D5 TBC1D9B TBCD TBKBP1 TBX1 TBX10 TCEA2 TCF7 TDRP TECPR2 TEDC1 TENM2 TENM4 TENT5B TERT TET1 TEX29 TEX35 TFR2 TGFB1 TGFBRAP1 TH THAP4 THBS2 THRB TIAM2 TIE1 TIFAB TIGD2 TIMM13 TIPE1 TLDC2 TLR3 TLR9 TM4SF1 TMC6 TMCC2 TMEFF2 TMEM119 TMEM132C TMEM18 TMEM184A TMEM190 TMEM201 TMEM204 TMEM216 TMEM278 TMEM44 TMEM45B TMEM9 TMPPE TMPRSS13 TNFAIP2 TNFRSF10A TNFRSF13B TNFRSF19 TNFRSF1B TNFRSF8 TNFSF14 TNN TNRC18 TNRC6B TNS1 TNS3 TNS4 TOGARAM2 TOLLIP TOM1L1 TOP3A TP53I11 TP73 TPCN2 TPH1 TPO TRA TRABD TRADD TRAF1 TRAF6 TRAP1 TRAPPC3 TRAPPC9 TRHR TRIM2 TRIM3 TRIM56 TRIM62 TRIM69 TRIM7 TRIM71 TRIM72 TRIML1 TRMT44 TRPM2 TRPV1 TRPV2 TRPV4 TSBP1 TSEN54 TSGA13 TSKS TSNARE1 TSPO2 TSPYL6 TTBK1 TTC22 TTC34 TTC38 TTYH1 TTYH3 TUBG2 TULP1 TXNRD2 TYROBP U2AF2 UACA UBAC1 UBAP1L UBE3C UBIAD1 UBR4 UCN3 UFD1 UGT3A1 UHRF1 ULK1 UNC45B UPF1 USP44 USP7 UXS1 VAMP5 VAV2 VCAM1 VILL VPREB1 VSTM1 VWA3A VWF WASF2 WDFY4 WDR81 WIPI2 WNT10A WNT5B WRNIP1 XIRP1 XRN1 XXYLT1 YIPF3 YPEL4 ZACN ZAP70 ZBED4 ZBP1 ZBTB17 ZBTB32 ZBTB38 ZC3H12D ZC3H3 ZC3H7A ZCCHC14 ZCCHC24 ZCCHC7 ZDHHC1 ZDHHC14 ZDHHC19 ZEB2 ZFHX3 ZFHX4 ZFP36L2 ZFP64 ZFPM1 ZG16 ZG16B ZMIZ1 ZMIZ2 ZMYM6 ZMYND15 ZNF217 ZNF276 ZNF335 ZNF385A ZNF423 ZNF44 ZNF469 ZNF496 ZNF536 ZNF577 ZNF578 ZNF596 ZNF598 ZNF621 ZNF664 ZNF668 ZNF721 ZNF750 ZNF827 ZNFX1 ZNRF1 ZSCAN10 ZSCAN31 ZSWIM4 ZXDC
Column: 13073_2020_716_MOESM1_ESM.xlsx-Table_S6-Unnamed_1

Genes (261): ABCG4 ACAP3 ACTG1 ADCY7 ADGRG1 ADGRL4 ADM5 ADORA2A ADTRP AKT1 ALDH3B1 ALX4 AMPD2 ANGPT2 ANKRD33 APCDD1 APLP2 ARHGAP45 ARHGEF15 ARID3A ARL4C ATF3 ATF4 AVP B3GALT4 BEGAIN BTBD17 BTBD3 BTG2 C10orf95 C20orf141 C3orf80 CACNA1C CACNA2D1 CALCA CALD1 CALHM3 CAPS2 CARD11 CARNS1 CCDC102A CCDC33 CCDC97 CCL22 CCNI2 CD5 CD7 CDK6 CFAP45 CHCT1 CILP CLDN5 CLIP2 CLMB CMTM2 CMYA5 CORO1B CPSF4L CRHBP CSNK1E CTR9 CUEDC1 CUX1 DDR1 DEFA4 DLEU7 DMKN DMTN EBF4 ECEL1 EFS ELANE EPS8L2 ESPNL ESRP2 ETS1 F2RL1 FAAP20 FAM163A FBLN2 FBXL18 FBXO2 FEZ1 FGF17 FGF2 FGF20 FGFBP2 FIGN FITM1 FKBP5 FLNB FLNC FOXK1 FXYD4 GABBR1 GATA2 GNPNAT1 GP9 GPC5 GPR137 GRK2 GRK6 HDAC9 HIF3A HIVEP3 HLA-DMB HLA-DPA1 HLA-E HMHB1 HNRNPUL1 HOXA10 HOXA3 HOXA7 HOXA9 HOXB2 HOXB3 HOXB6 HPCAL1 IFFO2 IFITM1 IFT38 IGF2BP1 IL5RA INPP5D IQCE JARID2 JAZF1 KAT6B KCTD12 KCTD5 KDM2B KLF5 KLHL3 KMT5B LARGE2 LGALS3BP LRFN1 LSP1 LTBP3 LZTS2 MAN1C1 MAP3K14 MCF2L MEIS1 MGAT5B MIB2 MKNK2 MLNR MSRB3 MTHFR MYCL NCOR2 NEDD1 NEURL1 NEUROG1 NFE2 NFIC NFIX NHSL1 NRXN2 NSMCE1 OXT PATL2 PAX8 PDZK1IP1 PEX14 PFKP PFN3 PHLDB1 PKHD1L1 PLA2G3 PLAGL1 PLBD1 PLCH1 PLEKHB1 PNMA1 POU2AF3 PPP1R10 PPT2 PRDM16 PRICKLE1 PROKR1 PRPH PRR5 PRR5L PRRT1 PRX PSMB8 PTDSS2 PTK6 PTPRE PWWP2B RAI1 RAP1GAP2 RASGEF1A RET RGMA RHBDL3 RIPOR2 RNF112 RNF144A RNF182 RNF39 RPL3 RPRML RPTOR RSAD2 RUFY4 RUNX3 RYBP SBSN SCOC SIGIRR SIX2 SIX3 SKAP1 SLC35E2B SLC38A4 SLC41A1 SLC45A4 SLC6A12 SP4 SPMIP8 SPON1 SRCIN1 STK10 STRA6 TAL1 TEF TEKT2 TIAM2 TIFAB TIMM13 TMC8 TMEM140 TMEM176B TMEM184A TMEM235 TMEM63A TNNT3 TNS3 TRIM15 TRIM26 TTC22 UPP1 VMP1 VWA7 VWF XXYLT1 YPEL3 ZAP70 ZC3H12D ZC3H3 ZFP36L2 ZFPM1 ZNF274 ZNF536 ZNF598 ZNF668 ZNF710 ZNRF1
Column: 13073_2020_716_MOESM1_ESM.xlsx-Table_S7-Unnamed_4

Genes (243): ABCG4 ACAP3 ADCY7 ADGRG1 ADGRL4 ADM5 ADORA2A ADTRP AKT1 ALDH3B1 ALX4 AMPD2 ANGPT2 APCDD1 APLP2 ARHGAP45 ARHGEF15 ARID3A ARL4C AVP B3GALT4 BEGAIN BTBD17 BTBD3 BTG2 C10orf95 C20orf141 CACNA1C CACNA2D1 CALCA CALD1 CALHM3 CARD11 CARNS1 CCDC102A CCDC97 CCL22 CCNI2 CD5 CD7 CDK11B CDK6 CFAP45 CHCT1 CILP CLCN6 CLDN5 CLIP2 CLMB CMTM2 CMYA5 CORO1B CPSF4L CREB5 CRHBP CSNK1E DDR1 DEFA4 DLEU7 DMKN EBF4 ECEL1 EFS ELANE EPS8L2 ESPNL ESRP2 ETS1 F2RL1 FAAP20 FAM163A FBLN2 FBXL18 FBXO44 FEZ1 FGF2 FGF20 FGFBP2 FITM1 FKBP5 FLNB FLNC FOXK1 GABBR1 GATA2 GLIPR1L2 GNPNAT1 GP1BB GP9 GPC5 GPR137 GRK2 GRK6 HDAC4 HIF3A HIVEP3 HLA-DMB HLA-DPA1 HLA-E HMHB1 HNRNPUL1 HOXA10 HOXA3 HOXA9 HOXB2 HPCAL1 IFFO2 IFITM1 IFT38 IGF2BP1 IL5RA INPP5D IQCE JARID2 JAZF1 KCTD12 KCTD5 KDM2B KLF5 KLHL3 KMT5B LARGE2 LFNG LGALS3BP LRFN1 LTBP3 LZTS2 MAML2 MAN1C1 MCF2L MEIS1 MGAT5B MIB2 MKNK2 MLNR MSRB3 MTHFR NCOR2 NEDD1 NEURL1 NFE2 NFIC NFIX NHSL1 NRXN2 NSMCE1 OXT PATL2 PAX8 PDZK1IP1 PEX14 PFKFB3 PFKP PFN3 PHLDB1 PKHD1L1 PLA2G3 PLAGL1 PLBD1 PLCH1 PLEKHB1 PLPPR2 PNMA1 POU2AF3 PPP1R10 PPT2 PRDM16 PRICKLE1 PROKR1 PRPH PRR5 PRR5L PRX PSMB8 PTDSS2 PTK6 PTPRE PWWP2B RAI1 RAP1GAP2 RASGEF1A RGMA RHBDL3 RNF112 RNF144A RNF182 RNF39 RPL3 RPTOR RSAD2 RUNX3 RYBP SBSN SCOC SIGIRR SIX2 SKAP1 SLC38A4 SLC41A1 SLC45A4 SLC6A12 SORL1 SPMIP8 SPON1 SRCIN1 STK10 STRA6 TAL1 TANGO2 TEF TEKT2 TIAM2 TMC8 TMEM140 TMEM176B TMEM184A TMEM63A TMPRSS9 TNNT3 TRIL TRIM15 TRIM26 TSC22D1 TTC22 UPP1 VMP1 VSIG8 VWA7 VWF WWTR1 XXYLT1 YPEL3 ZAP70 ZC3H12A ZC3H12D ZC3H3 ZFPM1 ZNF274 ZNF536 ZNF598 ZNF668 ZNF710 ZNRF1
Column: 13073_2020_716_MOESM1_ESM.xlsx-Table_S7-Unnamed_5

Genes (106): ADM5 ADTRP AKT1 ALDH3B1 ALX4 AMPD2 ANGPT2 APCDD1 ARHGAP45 ARID3A ATF4 B3GALT4 BTBD3 CARNS1 CCDC102A CHCT1 CILP CLIP2 CPSF4L CRHBP CSNK1E CUX1 EBF4 ECEL1 EFS F2RL1 FAAP20 FKBP5 FOXK1 GABBR1 GNPNAT1 GP9 GPC5 GPR137 GRK6 HNRNPUL1 HOXA9 IFITM1 IFT38 IL5RA IQCE JARID2 KLF5 LGALS3BP LRFN1 LTBP3 LZTS2 MCF2L MEIS1 MGAT5B MSRB3 MTHFR NCOR2 NFIC NFIX NSMCE1 OXT PAX8 PDZK1IP1 PEX14 PFKP PHLDB1 PLAGL1 PLBD1 PLCH1 PLEKHB1 PNMA1 POU2AF3 PPP1R10 PPT2 PRDM16 PRICKLE1 PRPH PRRT1 RAI1 RAP1GAP2 RGMA RHBDL3 RNF112 RNF144A RNF39 RPL3 RPRML RPTOR RSAD2 RUFY4 SCOC SIX2 SIX3 SLC35E2B SLC41A1 SLC45A4 SPON1 SRCIN1 STK10 TIFAB TMEM184A TMEM63A TNS3 VMP1 VWA7 YPEL3 ZC3H3 ZNF536 ZNF598 ZNRF1
Column: 13073_2020_716_MOESM1_ESM.xlsx-Table_S8-Unnamed_4

Genes (110): ADM5 ADTRP AKT1 ALDH3B1 ALX4 AMPD2 ANGPT2 APCDD1 ARHGAP45 ARID3A ATF4 B3GALT4 BTBD3 CARNS1 CCDC102A CDK11B CHCT1 CILP CLCN6 CLIP2 CPSF4L CREB5 CRHBP CSNK1E EBF4 ECEL1 EFS F2RL1 FAAP20 FKBP5 FOXK1 GABBR1 GNPNAT1 GP1BB GP9 GPC5 GPR137 GRK6 HDAC4 HNRNPUL1 IFITM1 IFT38 IL5RA IQCE JARID2 KLF5 LFNG LGALS3BP LRFN1 LTBP3 LZTS2 MAML2 MCF2L MEIS1 MGAT5B MSRB3 MTHFR NCOR2 NFIC NFIX NSMCE1 OXT PAX8 PDZK1IP1 PEX14 PFKP PHLDB1 PLAGL1 PLBD1 PLCH1 PLEKHB1 PLPPR2 PNMA1 POU2AF3 PPP1R10 PPT2 PRDM16 PRICKLE1 PRPH RAI1 RAP1GAP2 RGMA RHBDL3 RNF112 RNF144A RNF39 RPL3 RPTOR RSAD2 SCOC SIX2 SLC41A1 SLC45A4 SPON1 SRCIN1 STK10 TMEM184A TMEM63A TRIL TSC22D1 VMP1 VSIG8 VWA7 WWTR1 YPEL3 ZC3H12A ZC3H3 ZNF536 ZNF598 ZNRF1
Column: 13073_2020_716_MOESM1_ESM.xlsx-Table_S8-Unnamed_5

Genes (267): ABCG4 ACAP3 ACTG1 ADCY7 ADGRG1 ADGRL4 ADM5 ADORA2A ADTRP AKT1 ALDH3B1 ALX4 AMPD2 ANGPT2 ANKRD33 APCDD1 APLP2 ARHGAP45 ARHGEF15 ARID3A ARL4C ATF3 ATF4 AVP B3GALT4 BEGAIN BTBD17 BTBD3 BTG2 C10orf95 C20orf141 C3orf80 CACNA1C CACNA2D1 CALCA CALD1 CALHM3 CAPS2 CARD11 CARNS1 CCDC102A CCDC33 CCDC97 CCL22 CCNI2 CD5 CD7 CDK6 CFAP45 CHCT1 CILP CLDN5 CLIP2 CLMB CMTM2 CMYA5 CORO1B CPSF4L CRHBP CSNK1E CTR9 CUEDC1 CUX1 DDR1 DEFA4 DLEU7 DMKN DMTN EBF4 ECEL1 EFS ELANE EPS8L2 ESPNL ESRP2 ETS1 F2RL1 FAAP20 FAM163A FBLN2 FBXL18 FBXO2 FEZ1 FGF17 FGF2 FGF20 FGFBP2 FIGN FITM1 FKBP5 FLNB FLNC FOXK1 FXYD4 GABBR1 GATA2 GNPNAT1 GP9 GPC5 GPR137 GRK2 GRK6 HDAC9 HIF3A HIVEP3 HLA-DMB HLA-DPA1 HLA-E HMHB1 HNRNPUL1 HOXA10 HOXA3 HOXA7 HOXA9 HOXB2 HOXB3 HOXB6 HPCAL1 IFFO2 IFITM1 IFT38 IGF2BP1 IL5RA INPP5D IQCE ITIH1 JARID2 JAZF1 KAT6B KCTD12 KCTD5 KDM2B KLF5 KLHL3 KMT5B LARGE2 LDHD LGALS3BP LRFN1 LSP1 LTBP3 LZTS2 MAN1C1 MAP3K14 MCF2L MEIS1 MGAT5B MIB2 MKNK2 MLNR MSRB3 MTHFR MYCL NCOR2 NEDD1 NEURL1 NEUROG1 NFE2 NFIC NFIX NHSL1 NRXN2 NSMCE1 OXT PATL2 PAX8 PDZK1IP1 PEX14 PFKP PFN3 PHLDB1 PKHD1L1 PLA2G3 PLAGL1 PLBD1 PLCH1 PLEKHB1 PNMA1 POU2AF3 PPP1R10 PPT2 PRDM16 PRICKLE1 PRKAR1B PRMT1 PROKR1 PRPH PRR5 PRR5L PRRT1 PRX PSMB8 PTDSS2 PTK6 PTPRE PWWP2B RAI1 RAP1GAP2 RASGEF1A RET RGMA RHBDL3 RIPOR2 RNF112 RNF144A RNF182 RNF39 RPL3 RPRML RPTOR RSAD2 RUFY4 RUNX3 RYBP SBNO2 SBSN SCOC SIGIRR SIX2 SIX3 SKAP1 SLC35E2B SLC38A4 SLC41A1 SLC45A4 SLC6A12 SP4 SPMIP8 SPON1 SRCIN1 STK10 STRA6 TAL1 TEF TEKT2 TIAM2 TIFAB TIMM13 TMC8 TMEM140 TMEM176B TMEM184A TMEM204 TMEM235 TMEM63A TNNT3 TNS3 TRIM15 TRIM26 TTC22 UPP1 VMP1 VWA7 VWF XXYLT1 YPEL3 ZAP70 ZC3H12D ZC3H3 ZFP36L2 ZFPM1 ZNF274 ZNF536 ZNF598 ZNF668 ZNF710 ZNRF1
Column: 13073_2020_716_MOESM1_ESM.xlsx-Table_S9-Unnamed_5

Paper: PMC7050134 (part 1 of 2)
